Paper: PMC2753569
Gene lists read by software from the paper's tables and supplementary files (Rummagene). Names were converted to human gene symbols, whatever the organism studied; row order is not kept.

Column: 1471-2148-9-224.nxml--Unnamed_0; 1471-2148-9-224-S2.doc-0-Gene
Caption: the transmembrane and protein motif domains around the 30 "fixed" human-specific substitution/indel sites (Table **5**)  Human-chimpanzee amino acid substitutions in functional domainsGRIN2AGRIN3AGRIN3BGRIK5GRM2GRM6GRM8
Genes (26): GRIA1 GRIA2 GRIA3 GRIA4 GRID1 GRID2 GRIK1 GRIK2 GRIK3 GRIK4 GRIK5 GRIN1 GRIN2A GRIN2B GRIN2C GRIN2D GRIN3A GRIN3B GRM1 GRM2 GRM3 GRM4 GRM5 GRM6 GRM7 GRM8

Column: 1471-2148-9-224.nxml--Gene
Genes (7): GRIK5 GRIN2A GRIN3A GRIN3B GRM2 GRM6 GRM8

Column: 1471-2148-9-224-S5.doc-0-Gene
Caption: carried out using 10 μl samples containing 1 μg of genomic DNA, PCR buffer, 2.**5**  Additional file 5Primers and PCR conditions. The table shows the primer sequences and PCR conditions for genotyping in primates  Click here for file
Genes (19): GRIA3 GRIA4 GRID1 GRID2 GRIK3 GRIK4 GRIK5 GRIN2A GRIN2B GRIN2C GRIN3A GRIN3B GRM1 GRM2 GRM3 GRM4 GRM6 GRM7 GRM8
